Paper: PMC7378055 (part 1 of 3)
Gene lists read by software from the paper's tables and supplementary files (Rummagene). Names were converted to human gene symbols, whatever the organism studied; row order is not kept.

Column: 41598_2020_Article_69290.nxml--Ding_Early_onset_prostate_cancer_2016
Caption: Database (MSigDB)24 and the list of DEGs detected by Ding et al. (Supplementary file **3**)  Genes with coefficient of correlation statistically significant for Ding Early onset prostate cancer 2016 and WALLACE_PROSTATE_CANCER_RACE_UP with upregulated hub miRNAs in EO-PCaID_REFADAMDEC1CCR7CD28CD3DCD48CXCL9DOCK10GZMKIDO1IL2RGIL7RITGB2ITKMMP9PLEKPTPRC
Genes (35): ADAMTS1, APOE, C4A, CCDC74B, CCL19, CCR7, CD3D, CD3E, CD3G, CD6, CD84, COL2A1, CP, E2F2, EOMES, ERG, H2AC13, H2BC14, HLA-DMB, IKZF1, IL7R, ITK, LTB, MMP7, MMP9, P3H2, PDE3B, PLP1, PTPRC, PYHIN1, SERPINA3, SLAMF6, SLC35F1, TMEM178A, UBD

Column: 41598_2020_Article_69290.nxml--Unnamed_4
Genes (16): ADAMDEC1, CCR7, CD28, CD3D, CD48, CXCL9, DOCK10, GZMK, IDO1, IL2RG, IL7R, ITGB2, ITK, MMP9, PLEK, PTPRC

Column: 41598_2020_69290_MOESM5_ESM.xlsx-prostate-Unnamed_1
Caption: Supplementary information 5
Genes (23): BEND4, CACNA1D, CASP9, CEACAM1, CLU, CSGALNACT1, DST, ECD, FASN, GAD2, GJA1, GNA12, GPX3, ITGA8, JAK1, MMP7, NEUROD1, RERG, RPL31, SPCS3, ST3GAL6, SYT16, VDR

Column: 41598_2020_69290_MOESM5_ESM.xlsx-prostate-Unnamed_2
Caption: Supplementary information 5
Genes (22): ADH7, AR, ARHGEF40, BDH1, CAMKK2, CAV2, CAVIN1, CCL19, CDKN1C, CTAG1B, EVI2B, FN1, HACD3, KLHL21, PHB1, PSAT1, PTPN11, SLC25A6, SOS2, SRD5A3, TAC1, XRCC5

Column: 41598_2020_69290_MOESM5_ESM.xlsx-prostate-Unnamed_3
Caption: Supplementary information 5
Genes (23): AKAP12, AMACR, ANKRD1, CDKN2C, CNN1, CP, E2F1, EIF3B, ERG, EZR, HPN, LAMA4, LPIN1, MAP3K1, MAP3K5, MAPK3, PCLO, PPT2, RARB, RGS7, TFEB, TOX3, TRIM68

Column: 41598_2020_69290_MOESM5_ESM.xlsx-prostate-Unnamed_4
Caption: Supplementary information 5
Genes (22): AKAP12, AQP2, ARL4A, CHUK, CTSK, DAPK1, DDC, GDF15, MEIS1, MIF, MTA1, NR4A2, P3H2, PLAU, PLCE1, RBP2, SERPINA3, SMARCD1, SOX4, TRIM33, VEGFA, ZC2HC1A

Column: 41598_2020_69290_MOESM5_ESM.xlsx-prostate-Unnamed_5
Caption: Supplementary information 5
Genes (23): AADAC, ASAP2, C1R, DAP, DES, E2F1, EDNRB, ERAL1, GPRC5B, HPN, KPNB1, LTF, NPEPPS, PDLIM5, RAB7B, RACK1, RAF1, RAP1B, RHOXF2B, RPL13, SGCE, SPP1, TNNT1

Column: 41598_2020_69290_MOESM5_ESM.xlsx-prostate-Unnamed_6
Caption: Supplementary information 5
Genes (22): CCNE1, CDH1, CRAT, CRISP3, CYREN, F2R, FBN1, FEZ1, FKBP5, GAGE1, GPM6B, GSN, HSPA5, IGF1, MTHFD2, PRSS8, RABL6, SCGB1A1, SYK, TGFBR2, TRO, UBD

Column: 41598_2020_69290_MOESM5_ESM.xlsx-prostate-Unnamed_7
Caption: Supplementary information 5
Genes (22): ASS1, BAIAP2, CFH, CLU, COL7A1, CREB3L4, CTSS, EIF3I, ENTPD5, FAM3D, GAS1, GYS2, INSR, LAMB3, MARK1, PNLIPRP2, PTEN, SND1, SORD, SRF, STAT1, TBP

Column: 41598_2020_69290_MOESM5_ESM.xlsx-prostate-Unnamed_8
Caption: Supplementary information 5
Genes (22): ADH5, ALDH3A2, ARHGAP5, CCR7, CDKN2A, CREB3L1, EZH2, FBLN5, FYN, GHR, LGALS8, MAPK8IP3, MTOR, NAMPT, OCM2, PTGS1, RAC2, SGSH, TIMP2, TRIM27, UAP1, ZNF516

Column: 41598_2020_69290_MOESM5_ESM.xlsx-prostate-Unnamed_9
Caption: Supplementary information 5
Genes (21): ALB, AMACR, CD44, COL2A1, CREB3L1, CREM, FOXO3, GATM, GOLM1, MKI67, MTA1, NNAT, PGK1, PLAAT3, RNF41, SPRED1, STK17B, TACC1, TIRAP, TMT1A, ZNF217

Column: 41598_2020_69290_MOESM5_ESM.xlsx-prostate-Unnamed_10
Caption: Supplementary information 5
Genes (22): AMACR, CCN2, CCR1, CDC42, DBI, E2F4, ETV1, GPR155, GPR171, GSTP1, IGF1, JRKL, MMP9, PDGFD, PLA2G7, PPP1R12B, RAB17, SPARC, ST14, TRIB3, TXN, VANGL1

Column: 41598_2020_69290_MOESM5_ESM.xlsx-prostate-Unnamed_11
Caption: Supplementary information 5
Genes (22): APRT, DIRAS1, FOS, FYB1, HMGN4, HPS1, HPSE, IGFBP2, ITGB3BP, LGALS3, MIA2, MMP7, MUC4, MYC, NKX3-1, NR4A3, OCLN, PDLIM5, SERPINE1, SH2D3A, TH, TMEM178A

Column: 41598_2020_69290_MOESM5_ESM.xlsx-prostate-Unnamed_12
Caption: Supplementary information 5
Genes (21): AGR2, ALDH4A1, ARF4, ATAD2, BMPR1B, CAV1, CTSB, EIF2S3, GFUS, IGF1R, IL7R, JCAD, LTBP2, MPPED2, RBPMS, SEC16A, SYVN1, TGFB1I1, TM4SF1, VSTM2L, WWC1

Column: 41598_2020_69290_MOESM5_ESM.xlsx-prostate-Unnamed_13
Caption: Supplementary information 5
Genes (22): ANXA2, BAIAP2, BCL2, CAMKK2, CANT1, CFB, FCER2, FOXF2, GSTP1, HDAC7, ILK, KLK3, LCP2, LIG3, PARP2, PRKCB, PXMP4, RHOD, SPART, TSPY1, UBE2G1, USP6

Column: 41598_2020_69290_MOESM5_ESM.xlsx-prostate-Unnamed_14
Caption: Supplementary information 5
Genes (21): AASDHPPT, AMELX, CD81, CDH13, CLU, CREB3, EIF4A1, ENTREP1, EOMES, GPHA2, GPNMB, HEPH, HLA-DQA1, MET, MYOF, OR51E2, PMS2, PTPRB, S100A8, THUMPD1, TPD52

Column: 41598_2020_69290_MOESM5_ESM.xlsx-prostate-Unnamed_15
Caption: Supplementary information 5
Genes (22): ALOX15B, ARL3, COL15A1, CREBBP, DAPK1, DPT, ERBB3, FMO2, FN1, IKZF1, KHDRBS3, LGALS3, MUC20, PARP12, POLD2, PPARG, RASGRP1, TRPM4, TRPV2, WNT3, ZNF419, ZNF652

Column: 41598_2020_69290_MOESM5_ESM.xlsx-prostate-Unnamed_16
Caption: Supplementary information 5
Genes (22): AHCY, C9orf152, CTNNAL1, EIF2S1, ETS1, GBP2, GRK1, GSTT1, ITGB1, JUN, LEF1, LTB, MGMT, MMP7, MUC1, PARG, RABIF, RGS10, RUNX3, SPEG, TACC1, TUFT1

Column: 41598_2020_69290_MOESM5_ESM.xlsx-prostate-Unnamed_17
Caption: Supplementary information 5
Genes (22): ARFIP2, BAD, BTG3, CCL21, CDKN1A, COL1A1, CTH, DNAH5, HIC1, HLA-DPB1, HRAS, IFNA7, LTB4R, NACA, PLA2G7, PPP3CA, PPP3CC, PROM1, PSMD13, SPTAN1, WNT3A, ZNF443

Column: 41598_2020_69290_MOESM5_ESM.xlsx-prostate-Unnamed_18
Caption: Supplementary information 5
Genes (20): ABCB1, C1R, C7, CASP1, CCL3, CCL7, CD1E, CD79A, EGF, FAAP100, GRB2, INS, ITGAD, KLK2, LGALS1, MCCC2, NR3C1, ODC1, PTPRK, TFF3

Column: 41598_2020_69290_MOESM5_ESM.xlsx-prostate-Unnamed_19
Caption: Supplementary information 5
Genes (21): ADI1, ARHGDIB, AVPI1, BICD1, CTSB, CYP1A1, DAB1, ERG, PARK7, PDGFRB, POU2AF1, RAB27A, RASSF1, RFX1, SEC23A, SHTN1, SLC25A6, SYT17, TMTC4, TOP3A, VAV3

Column: 41598_2020_69290_MOESM5_ESM.xlsx-prostate-Unnamed_20
Caption: Supplementary information 5
Genes (20): CD27, CLU, CSDC2, CSPG4, DAAM2, DDX53, ERBB2, FCER1G, FTH1, GPM6B, ITK, LONP1, MANF, PRPF19, RAB30, RGS17, SELENBP1, SOX4, ST14, STAT3

Column: 41598_2020_69290_MOESM5_ESM.xlsx-prostate-Unnamed_21
Caption: Supplementary information 5
Genes (18): AP2A2, CDC7, CLDN3, DKC1, DUSP16, LAMA3, LYZ, MAP2K2, MAP2K3, MMP10, MYL9, NCOR1, NME2, PGD, PSMB8, RAN, TLE1, TPM2

Column: 41598_2020_69290_MOESM5_ESM.xlsx-prostate-Unnamed_22
Caption: Supplementary information 5
Genes (16): ADAMTS1, AEBP1, ARL17A, CXADR, DNPH1, EIF5, GSPT2, HSPA6, NKG7, NMT2, PCP4, PRSS2, RARRES1, TGFA, TPST1, USP13

Column: 41598_2020_69290_MOESM5_ESM.xlsx-prostate-Unnamed_23
Caption: Supplementary information 5
Genes (16): BCAM, BRAF, CALR, CCND2, CD74, GLIS1, HDDC2, HLA-B, KRT18, MCCC2, MYLK, PRKCQ, RPL37A, SAFB, SIDT2, TFPI

Column: 41598_2020_69290_MOESM5_ESM.xlsx-prostate-Unnamed_24
Caption: Supplementary information 5
Genes (16): ALDH18A1, CD163L1, CD36, DCXR, FARP1, HSD17B4, KDM6A, MAP2K1, MX1, NDRG1, PKIA, PSCA, PTGS2, S100A5, SMTN, TBC1D1

Column: 41598_2020_69290_MOESM5_ESM.xlsx-prostate-Unnamed_25
Caption: Supplementary information 5
Genes (16): AKAP12, AMPD3, APOBEC3G, CD180, CPA3, FGFR2, GUCY1A1, MBOAT2, PIM1, PLAC8, RETREG1, RPL39L, SPDEF, TGM2, VCL, ZNF160

Column: 41598_2020_69290_MOESM5_ESM.xlsx-prostate-Unnamed_26
Caption: Supplementary information 5
Genes (15): CXCR4, DENND2B, DZIP1, EBF1, ERG, FLNA, GADD45G, GTF2F1, HOXA10, LAMC2, NID1, PDE10A, PDPK1, SOX4, WFS1

Column: 41598_2020_69290_MOESM5_ESM.xlsx-prostate-Unnamed_27
Caption: Supplementary information 5
Genes (16): ADAM28, AZGP1, BPGM, CALCB, CNPY2, ESR1, F10, GGCT, IKBKB, SCGB1A1, SCRN1, SLC4A1AP, TLE1, TYROBP, ZBTB10, ZNF322

Column: 41598_2020_69290_MOESM5_ESM.xlsx-prostate-Unnamed_28
Caption: Supplementary information 5
Genes (15): APC, ARL17B, BDH1, CSTA, CTNNB1, GALNT7, GPM6A, MAP7, MDM2, MT1H, SLC39A8, SLC47A1, SVIL, TLR2, TWIST1

Column: 41598_2020_69290_MOESM5_ESM.xlsx-prostate-Unnamed_29
Caption: Supplementary information 5
Genes (15): AEBP1, ATP2B4, CADM1, COL9A2, DHFR, ESR2, H2BC14, HLA-F, LAMP3, LILRB3, MAGEA9, RB1, SIM2, SSX1, UGDH

Column: 41598_2020_69290_MOESM5_ESM.xlsx-prostate-Unnamed_30
Caption: Supplementary information 5
Genes (13): ATF6B, CLU, CREB1, DAB2IP, MLXIP, MMP9, PAICS, PDXK, RTN1, SDC2, SLC16A14, SLC34A2, TNFSF13B

Column: 41598_2020_69290_MOESM5_ESM.xlsx-prostate-Unnamed_31
Caption: Supplementary information 5
Genes (13): ACTC1, AKT1, CNN1, COL1A2, DOCK10, DPEP2, DST, GCNT1, GRB10, MEST, NDUFS5, PPIB, PYHIN1

Column: 41598_2020_69290_MOESM5_ESM.xlsx-prostate-Unnamed_32
Caption: Supplementary information 5
Genes (14): ADRB1, AKT2, ATP6V1G1, DUSP1, HDAC1, LEP, MEIS2, OAS2, PRAF2, PSMC3IP, REPS2, SLAMF6, TP53, TPM1

Column: 41598_2020_69290_MOESM5_ESM.xlsx-prostate-Unnamed_33
Caption: Supplementary information 5
Genes (14): AKR1A1, CALM1, CCDC68, FGFR1, GUCY1A1, HLA-G, MME, MYO6, NBL1, RPLP2, SGK1, TFAM, TPSAB1, TSGA10

Column: 41598_2020_69290_MOESM5_ESM.xlsx-prostate-Unnamed_34
Caption: Supplementary information 5
Genes (13): ABCA5, AKT3, CPSF6, DBP, FBP1, GPNMB, IL20RA, JAML, MYO6, PBLD, PMP22, SCGB3A1, SERPINA3

Column: 41598_2020_69290_MOESM5_ESM.xlsx-prostate-Unnamed_35
Caption: Supplementary information 5
Genes (14): APOE, CLDN6, CYLD, ECRG4, FABP3, GP1BB, HMGCS2, ID4, NRAS, PIK3CA, PPP1R12A, RAB11A, RARRES1, TMEM161A

Column: 41598_2020_69290_MOESM5_ESM.xlsx-prostate-Unnamed_36
Caption: Supplementary information 5
Genes (12): AEN, CLDN18, EEF2, FRK, GRB2, IRF1, PRKAR2B, SOCS1, SRPRB, TRIP6, VCL, ZMYND8

Column: 41598_2020_69290_MOESM5_ESM.xlsx-prostate-Unnamed_37
Caption: Supplementary information 5
Genes (14): ABCC8, AZGP1, C2, CEP170B, CREB5, FHL1, HSPA2, RNASE1, SAT1, SERF1A, SERP1, SOCS6, ST6GALNAC2, UAP1

Column: 41598_2020_69290_MOESM5_ESM.xlsx-prostate-Unnamed_38
Caption: Supplementary information 5
Genes (14): BCOR, CALR, CANX, CD3D, GAD1, IGFBP5, KIRREL1, KLHDC10, LAPTM5, LGALS3, MAPK3, RAB27A, RBPMS, SH3YL1

Column: 41598_2020_69290_MOESM5_ESM.xlsx-prostate-Unnamed_39
Caption: Supplementary information 5
Genes (14): ACKR3, CACNA1D, CD3G, FBLN1, LAMA4, LCK, MAGEA4, MTMR2, RNF41, RPS14, TCF7, TIMP2, UGDH, WNT5A

Column: 41598_2020_69290_MOESM5_ESM.xlsx-prostate-Unnamed_40
Caption: Supplementary information 5
Genes (14): CD96, CYTIP, EDRF1, EHF, FABP4, FBXO11, GUSB, IFITM1, ITGB4, MAGEA2, NAIP, NFKB1, PCDHGB7, SLC39A8

Column: 41598_2020_69290_MOESM5_ESM.xlsx-prostate-Unnamed_41
Caption: Supplementary information 5
Genes (12): AMACR, CBR4, CDK10, CES2, CIAPIN1, CPA3, IFIT3, INSRR, PEX10, RASA4, SLC44A4, TRO

Column: 41598_2020_69290_MOESM5_ESM.xlsx-prostate-Unnamed_42
Caption: Supplementary information 5
Genes (12): BTG2, C4B, CXCL13, ECE1, ENPP4, IL1R2, KIF23, MMP13, NFKBIA, P3H3, PDLIM5, SOX9

Column: 41598_2020_69290_MOESM5_ESM.xlsx-prostate-Unnamed_43
Caption: Supplementary information 5
Genes (12): APOD, AQP8, ARHGEF28, CDR2L, CENPN, DOCK2, EOGT, IMPA1, KLC1, LAMP3, SECTM1, SOS1

Column: 41598_2020_69290_MOESM5_ESM.xlsx-prostate-Unnamed_44
Caption: Supplementary information 5
Genes (11): AMD1, E2F2, EFEMP2, FUNDC2, GLRX, KCNJ8, NCAM2, PRKAR1B, SIM2, TCF7L2, TNNI3K

Column: 41598_2020_69290_MOESM5_ESM.xlsx-prostate-Unnamed_45
Caption: Supplementary information 5
Genes (12): CCL11, CTSA, EFL1, ELN, FCER1G, LYSET, MAPK1, PDE9A, RBP7, SNX7, UAP1, ZNF84

Column: 41598_2020_69290_MOESM5_ESM.xlsx-prostate-Unnamed_46
Caption: Supplementary information 5
Genes (12): ACOX2, CLEC4A, HDAC9, INO80B, LYPD8, MCL1, PIK3R5, RAP1GAP, RIPOR3, SSX2, ZNF3, ZNF580

Column: 41598_2020_69290_MOESM5_ESM.xlsx-prostate-Unnamed_47
Caption: Supplementary information 5
Genes (12): C16orf54, CLDN4, ENTPD6, H2AC13, IKBKG, PLPP3, PRKG2, RETREG2, SFTPA2, SUSD6, TNC, USPL1

Column: 41598_2020_69290_MOESM5_ESM.xlsx-prostate-Unnamed_48
Caption: Supplementary information 5
Genes (11): ARHGAP29, COL5A1, ELOVL6, FNIP2, H2AC11, HRAS, IRF8, KLK6, PLAT, PRAME, UGT8

Column: 41598_2020_69290_MOESM5_ESM.xlsx-prostate-Unnamed_49
Caption: Supplementary information 5
Genes (12): AJUBA, BAG5, EP300, IL10RA, KAT8, NDC80, PTPRC, SEL1L, SLC6A2, TAF1D, TIMP4, VPS53

Column: 41598_2020_69290_MOESM5_ESM.xlsx-prostate-Unnamed_50
Caption: Supplementary information 5
Genes (11): ARHGDIB, DST, EGFR, GJB1, GPR15LG, JUND, MORC2, NARS2, NKX3-1, SAMD3, STOM

Column: 41598_2020_69290_MOESM5_ESM.xlsx-prostate-Unnamed_51
Caption: Supplementary information 5
Genes (12): ADIPOQ, CDK14, CHRDL1, FRAT2, GTF2F2, HLA-DRB1, MYO6, PTGES, RELA, SCML4, SLC29A2, VPS37C

Column: 41598_2020_69290_MOESM5_ESM.xlsx-prostate-Unnamed_52
Caption: Supplementary information 5
Genes (10): GSTM3, MOK, NQO1, PDGFC, S100P, SOD2, TAGLN, TAP1, TMPRSS2, TRAF3IP3

Column: 41598_2020_69290_MOESM5_ESM.xlsx-prostate-Unnamed_53
Caption: Supplementary information 5
Genes (12): BZW2, DGKD, DYSF, GSK3B, NCOA1, RLN1, RNASEL, SLC39A4, SYNPO2, TRAPPC13, VWA2, XAF1

Column: 41598_2020_69290_MOESM5_ESM.xlsx-prostate-Unnamed_54
Caption: Supplementary information 5
Genes (12): ACAP1, FADS1, FOLH1, HGD, HOXC6, KRAS, MRC1, MSLN, PSMB10, RABEP1, SPP1, TPP2

Column: 41598_2020_69290_MOESM5_ESM.xlsx-prostate-Unnamed_55
Caption: Supplementary information 5
Genes (10): ASB13, C5AR1, CDKN1B, KLK8, MAP2K5, PITX1, RABGAP1L, SLC43A1, SSX3, ZNF827

Column: 41598_2020_69290_MOESM5_ESM.xlsx-prostate-Unnamed_56
Caption: Supplementary information 5
Genes (10): CADPS, CALML5, CCND2, CSPG5, EDA, EGF, HLA-DQB1, OPTN, PTP4A3, RAB3GAP1

Column: 41598_2020_69290_MOESM5_ESM.xlsx-prostate-Unnamed_57
Caption: Supplementary information 5
Genes (12): AMN1, C4A, CD1D, CDKN1A, CEP57, GADD45G, ICAM2, KLHL29, PAGE1, PPP3CA, TFDP1, ZNF654

Column: 41598_2020_69290_MOESM5_ESM.xlsx-prostate-Unnamed_58
Caption: Supplementary information 5
Genes (12): BMP2K, CCL5, CCND2, CD19, CDH11, CTNNB1, GAS6, GPM6A, LIMCH1, SNRPB2, TNFSF10, TP53INP1

Column: 41598_2020_69290_MOESM5_ESM.xlsx-prostate-Unnamed_59
Caption: Supplementary information 5
Genes (12): BDKRB1, CD2, COL27A1, HSP90AA1, PLG, RAB3D, S100G, SEPTIN9, SERPINB1, SIM2, TPTE, TYMP

Column: 41598_2020_69290_MOESM5_ESM.xlsx-prostate-Unnamed_60
Caption: Supplementary information 5
Genes (12): AGTR1, ARAF, CD84, EIF4A1, ENOSF1, FMO1, MYOD1, NEFH, NLRP1, PTK7, SLCO3A1, ST7

Column: 41598_2020_69290_MOESM5_ESM.xlsx-prostate-Unnamed_61
Caption: Supplementary information 5
Genes (12): AR, C1QA, CLGN, CNTN1, FLNC, G0S2, GMDS, ID2, PDE3B, RPP38, SF1, ZNF75D

Column: 41598_2020_69290_MOESM5_ESM.xlsx-prostate-Unnamed_62
Caption: Supplementary information 5
Genes (12): CREB3L3, DHRS2, EIF4G3, GADD45B, GBP2, GPR183, HEPH, PECAM1, RHOD, SAMD5, SFTPD, TRAT1

Column: 41598_2020_69290_MOESM5_ESM.xlsx-prostate-Unnamed_63
Caption: Supplementary information 5
Genes (11): CCN3, ELANE, GLYATL1, HSP90B1, KRT81, LGALS9, PCGF3, SGPP2, SIPA1L1, TBC1D31, THBD

Column: 41598_2020_69290_MOESM5_ESM.xlsx-prostate-Unnamed_64
Caption: Supplementary information 5
Genes (12): DLC1, ENPEP, GLTP, ITGB6, KCNN2, LONP1, MCUB, NID1, PCDHA9, SLC19A1, SRD5A2, TOMM7

Column: 41598_2020_69290_MOESM5_ESM.xlsx-prostate-Unnamed_65
Caption: Supplementary information 5
Genes (11): ATF3, CDC14B, CREB3L2, CYBB, FLRT2, GPR18, LRP1, NEMP1, PYGL, SH3RF1, VAMP5

Column: 41598_2020_69290_MOESM5_ESM.xlsx-prostate-Unnamed_66
Caption: Supplementary information 5
Genes (10): ADGRF1, AHNAK, CCND1, DBN1, ECI2, GPATCH2, HPGD, IFI44L, ITGB2, LAPTM4B

Column: 41598_2020_69290_MOESM5_ESM.xlsx-prostate-Unnamed_67
Caption: Supplementary information 5
Genes (9): ALAS1, B4GALT1, GPR183, GPRIN3, PTEN, TWIST1, U2SURP, WFDC2, ZMYND8

Column: 41598_2020_69290_MOESM5_ESM.xlsx-prostate-Unnamed_68
Caption: Supplementary information 5
Genes (9): ARHGAP6, EIF2AK1, FN1, HES1, LPCAT4, MEIS2, PIK3R3, RASGRP1, TP53TG3

Column: 41598_2020_69290_MOESM5_ESM.xlsx-prostate-Unnamed_69
Caption: Supplementary information 5
Genes (9): BCL2, CRIP1, EIF1AX, EPHA4, HOXA2, NPR2, PSMB8, PTRHD1, ZSCAN31

Column: 41598_2020_69290_MOESM5_ESM.xlsx-prostate-Unnamed_70
Caption: Supplementary information 5
Genes (8): BBS4, COL14A1, EPCAM, IFITM3, KLRB1, PDGFA, PLOD2, TACC2

Column: 41598_2020_69290_MOESM5_ESM.xlsx-prostate-Unnamed_71
Caption: Supplementary information 5
Genes (9): ABCC4, ADCY9, CEACAM1, CREM, EIF2S1, LIMD2, LTC4S, PDGFB, PEG3

Column: 41598_2020_69290_MOESM5_ESM.xlsx-prostate-Unnamed_72
Caption: Supplementary information 5
Genes (8): CCNA1, FUS, IDO1, LRIG1, LTB4R2, PER3, PTK7, TCF7L1

Column: 41598_2020_69290_MOESM5_ESM.xlsx-prostate-Unnamed_73
Caption: Supplementary information 5
Genes (9): AFF1, EEF1A2, FOXO1, HPR, P2RX2, PYCR1, UNC5B, WNT2B, ZNF467

Column: 41598_2020_69290_MOESM5_ESM.xlsx-prostate-Unnamed_74
Caption: Supplementary information 5
Genes (9): APOL1, BCL2A1, FOSL2, LYST, MAPK8, MYBL1, PAPLN, PDGFRA, TRIB1

Column: 41598_2020_69290_MOESM5_ESM.xlsx-prostate-Unnamed_75
Caption: Supplementary information 5
Genes (9): C3, CD2, CDK2, GABRE, HS3ST2, PDE3B, REPS2, SOHLH2, TP53I3

Column: 41598_2020_69290_MOESM5_ESM.xlsx-prostate-Unnamed_76
Caption: Supplementary information 5
Genes (9): ABCB4, HPN, HSP90AB1, LMOD1, MAGEA12, PDHA1, PTPRO, SHMT2, TRIM2

Column: 41598_2020_69290_MOESM5_ESM.xlsx-prostate-Unnamed_77
Caption: Supplementary information 5
Genes (9): EDNRB, ELP5, KLK3, MAP2K6, REC8, SULF1, TMEM35A, TP53, ZNF398

Column: 41598_2020_69290_MOESM5_ESM.xlsx-prostate-Unnamed_78
Caption: Supplementary information 5
Genes (9): CELF1, CITED2, CLIC2, E2F3, LILRB3, LYPLA1, PRSS23, THBS2, TSPAN8

Column: 41598_2020_69290_MOESM5_ESM.xlsx-prostate-Unnamed_79
Caption: Supplementary information 5
Genes (8): ARG1, CD2BP2, E2F2, MED6, OSR2, SLC35B2, TIAM1, TMEM158

Column: 41598_2020_69290_MOESM5_ESM.xlsx-prostate-Unnamed_80
Caption: Supplementary information 5
Genes (9): ABHD2, ADAMTSL2, CLDN8, CYP1B1, GMFG, PIK3CA, PRELP, RBM3, STAT1

Column: 41598_2020_69290_MOESM5_ESM.xlsx-prostate-Unnamed_81
Caption: Supplementary information 5
Genes (8): CD48, CD55, LTF, NLE1, PIK3CB, SCCPDH, SMCHD1, TMEM35A

Column: 41598_2020_69290_MOESM5_ESM.xlsx-prostate-Unnamed_82
Caption: Supplementary information 5
Genes (7): CCNE2, CCNG2, CTAG2, KRT5, KRT7, NOP53, ZNF606

Column: 41598_2020_69290_MOESM5_ESM.xlsx-prostate-Unnamed_83
Caption: Supplementary information 5
Genes (8): BCL2, EIF2AK1, GTF2H1, HID1, PI15, PIK3CD, PLEKHB1, TIMM9

Column: 41598_2020_69290_MOESM5_ESM.xlsx-prostate-Unnamed_84
Caption: Supplementary information 5
Genes (8): CORO1A, DNAJB2, ELK1, KLK3, PATZ1, PIK3R1, PITX2, TRIM36

Column: 41598_2020_69290_MOESM5_ESM.xlsx-prostate-Unnamed_85
Caption: Supplementary information 5
Genes (9): ARHGEF26, ATF4, C1R, CRISP3, CTSS, H3-3B, IGFBP3, INHBB, MAP4K1

Column: 41598_2020_69290_MOESM5_ESM.xlsx-prostate-Unnamed_86
Caption: Supplementary information 5
Genes (8): C1S, CKMT1B, ID4, MAGEA3, MARCKSL1, PIK3CG, PRDX2, PSMB9

Column: 41598_2020_69290_MOESM5_ESM.xlsx-prostate-Unnamed_87
Caption: Supplementary information 5
Genes (9): CCL5, CCNE1, CHKA, FLNA, IBSP, PPM1E, PPP1R15A, SCGB1A1, TBC1D31

Column: 41598_2020_69290_MOESM5_ESM.xlsx-prostate-Unnamed_88
Caption: Supplementary information 5
Genes (9): ACP3, AHNAK2, CD37, GZMA, MBP, PDIA5, PIK3R1, STYXL1, TCFL5

Column: 41598_2020_69290_MOESM5_ESM.xlsx-prostate-Unnamed_89
Caption: Supplementary information 5
Genes (8): AUTS2, CD3E, EPHA3, FHL1, GADD45G, PIK3R2, PTPRC, RXRG

Column: 41598_2020_69290_MOESM5_ESM.xlsx-prostate-Unnamed_90
Caption: Supplementary information 5
Genes (6): CD6, EFS, FN1, PLAAT1, RPL22L1, SLFN12

Column: 41598_2020_69290_MOESM5_ESM.xlsx-prostate-Unnamed_91
Caption: Supplementary information 5
Genes (5): CDKN2B, NFIL3, SRSF6, TBC1D4, TXNIP

Column: 41598_2020_69290_MOESM5_ESM.xlsx-prostate-Unnamed_92
Caption: Supplementary information 5
Genes (6): CHRD, GDF15, INHA, MSRB3, NXF2, OLFML2A

Column: 41598_2020_69290_MOESM5_ESM.xlsx-prostate-Unnamed_93
Caption: Supplementary information 5
Genes (6): ANK2, CLSTN3, ITIH5, PPP1R9A, RPL28, SERPINA1

Column: 41598_2020_69290_MOESM5_ESM.xlsx-prostate-Unnamed_94
Caption: Supplementary information 5
Genes (6): ALDH1A3, CTSK, EXOSC4, RPS21, RSAD2, TUB

Column: 41598_2020_69290_MOESM5_ESM.xlsx-prostate-Unnamed_95
Caption: Supplementary information 5
Genes (6): CD207, DRP2, MEIS1, PON1, RGS2, TSPAN13

Column: 41598_2020_69290_MOESM5_ESM.xlsx-prostate-Unnamed_96
Caption: Supplementary information 5
Genes (6): AGR2, BTN2A1, EPHA3, NR4A3, PPP1R14B, STC2

Column: 41598_2020_69290_MOESM5_ESM.xlsx-prostate-Unnamed_97
Caption: Supplementary information 5
Genes (6): CLCN4, FMOD, H2AC25, IFI27, MAPK8IP3, PGR

Column: 41598_2020_69290_MOESM5_ESM.xlsx-prostate-Unnamed_98
Caption: Supplementary information 5
Genes (5): AMACR, CSF2RB, GJD3, NEBL, NNT

Column: 41598_2020_69290_MOESM5_ESM.xlsx-prostate-Unnamed_100
Caption: Supplementary information 5
Genes (5): CLIC3, COLGALT1, DOK4, GSTM3, MAGEA1

Column: 41598_2020_69290_MOESM5_ESM.xlsx-prostate-Unnamed_101
Caption: Supplementary information 5
Genes (5): H2AC15, SMOC1, STAP1, UBXN1, UGT2B15

Column: 41598_2020_69290_MOESM5_ESM.xlsx-prostate-Unnamed_103
Caption: Supplementary information 5
Genes (5): FGFR2, HLA-DMB, MYB, PNMT, SLC25A21

Column: 41598_2020_69290_MOESM5_ESM.xlsx-prostate-Unnamed_104
Caption: Supplementary information 5
Genes (5): CD3D, FBN1, HLA-DOB, MUC1, XAGE1B

Column: 41598_2020_69290_MOESM5_ESM.xlsx-prostate-Unnamed_105
Caption: Supplementary information 5
Genes (5): CXCL9, FGFR1, IL18R1, SCG3, SEMA6D

Column: 41598_2020_69290_MOESM4_ESM.xlsx-EO-PCa-Unnamed_3
Caption: Supplementary information 4
Genes (31): ACTC1, AOX1, AVPI1, BCL2, CHP2, CLSTN2, COL17A1, COL9A1, CPA6, CPNE6, DUOXA1, ELL3, FCGBP, GABRE, HPN, ID4, ITGB8, KIF7, LRIG1, MTHFD2, NDP, PON3, RASAL2, ROR2, SAMD11, SCNN1A, SLC47A1, SYNGR1, SYT1, VSIG2, VSTM2L

Column: 41598_2020_69290_MOESM4_ESM.xlsx-EO-PCa-Unnamed_15
Caption: Supplementary information 4
Genes (51): ABCC4, ADAMTS1, ADGRG6, ANXA8, ANXA8L1, BCL2, CCT3, CD177, CD40, COL9A1, CPA6, CROT, CTSB, CYP4B1, DGKA, DMKN, DUOXA1, EML5, FBXO17, FGFR2, FZD8, GLIS1, GMDS, HOXD9, ID1, ID3, KANK1, KRT7, LAMB3, LSS, MPPED2, MYOF, NRG4, PAK5, PLCD3, PPM1E, PRELID2, PRRG4, RARG, SERPINB5, SLC15A2, SLC25A42, SMOX, SSH3, STAC2, STOX2, SULT2B1, TMEM40, TRIM36, USP10, VSIG2

Column: 41598_2020_69290_MOESM4_ESM.xlsx-EO-PCa-Unnamed_18
Caption: Supplementary information 4
Genes (12): ACOT11, APOBEC3D, CHP2, CPA6, DIP2B, GABRE, MAP2K1, MECOM, NTF4, OR5P3, RGS12, SLCO3A1

Column: 41598_2020_69290_MOESM4_ESM.xlsx-EO-PCa-Unnamed_33
Caption: Supplementary information 4
Genes (46): ALAD, ANXA8L1, AOX1, CCNJL, CHD5, CORIN, DGKB, DUSP2, FCGBP, FOXI1, GALNT17, GDF15, GNRH2, GSTA1, GSTA2, IL1R2, KCNK2, KLK5, KRT7, LEFTY2, LRIG1, MYL2, NEFL, NEFM, NSG1, NXPE4, PADI3, PENK, PGR, PPARG, RAB38, RALYL, RGS4, S1PR5, SAMD11, SIM2, SLC39A2, ST3GAL5, SYN1, SYT4, SYT9, TBC1D4, TBXAS1, TCEAL6, TFF1, WNT2B

Column: 41598_2020_69290_MOESM4_ESM.xlsx-EO-PCa-Unnamed_36
Caption: Supplementary information 4
Genes (10): ANXA8L1, EPO, HBG1, KLK5, NEFM, RALYL, SIX2, SYT4, TCEAL6, TRIM9

Column: 41598_2020_69290_MOESM4_ESM.xlsx-EO-PCa-Unnamed_39
Caption: Supplementary information 4
Genes (9): ATP6V0A4, COL9A1, CYP3A7, FOXI1, GALNT17, HSD17B13, SELENBP1, SERPINB11, ST6GALNAC5

Column: 41598_2020_69290_MOESM4_ESM.xlsx-EO-PCa-Unnamed_48
Caption: Supplementary information 4
Genes (23): ADAMDEC1, BIRC3, CCR7, CD3E, CD3G, CD6, CYTIP, DOCK10, FCRL3, FYB1, GBP5, GZMK, IDO1, IL21R, IL2RG, IL7R, ITGB2, ITK, PTPRC, PYHIN1, SH2D1A, SLAMF6, SLAMF8

Column: 41598_2020_69290_MOESM4_ESM.xlsx-EO-PCa-Unnamed_51
Caption: Supplementary information 4
Genes (35): ADAMDEC1, CCR7, CD28, CD300LF, CD3G, CD48, CD6, CD84, CIITA, CTLA4, CXCL10, CXCL9, CYTIP, DOCK10, EOMES, FYB1, GBP5, GZMK, IDO1, IL21R, IL2RG, IL32, IL7R, ITGB2, ITK, KLRG1, LTB, MMP9, NPL, PLEK, PTPRC, PYHIN1, SH2D1A, SLAMF6, SLAMF8

Column: 41598_2020_69290_MOESM4_ESM.xlsx-EO-PCa-Unnamed_54
Caption: Supplementary information 4
Genes (157): ABCC4, ACP3, ACRV1, ADAMDEC1, ADAMTS1, ADAMTSL1, ADGRE2, ALDH3A1, ALDH3A2, AMACR, AMER2, ANPEP, AOX1, APOE, ARHGDIB, ATP7B, BCHE, BGN, BIRC3, BNIPL, C4A, CALML3, CCDC74B, CCL11, CCL19, CCR4, CCR7, CD163L1, CD3D, CD3E, CD3G, CD84, CHP2, COL10A1, COL2A1, COL4A6, CP, CTHRC1, CTLA4, CXCL10, CYP4B1, DBI, DLGAP5, DOCK10, DUOX1, DUOXA1, E2F2, EML2, EOMES, EPCAM, ERG, ERP27, EVI2A, F5, FADS1, FAM180A, FH, FHDC1, GGT6, GPBAR1, GPER1, GZMK, H2AC13, H2AC14, H2BC14, HJURP, HLA-DMB, HSPB8, IDO1, IKZF1, IL2RA, IL2RG, IL7R, ITGAX, ITGB2, ITK, ITLN2, ITM2C, KCNG3, KCNH8, LILRB4, LMNB1, LRRTM4, LSS, LTB, LY86, MATK, MMP10, MMP7, MMP9, MPPED2, MYO1G, MYO6, NBL1, NCAPG, NDRG2, NETO2, NKAIN1, NOS1, NOX4, NRXN1, OCLN, ODAM, OLFML2A, OLR1, OR2J3, OR51E2, P2RY10, P3H2, PARVG, PCDHB10, PCSK6, PDE3B, PGM5, PHYHIPL, PIGR, PLA1A, PLEK, PLP1, PON3, PPM1E, PRDM8, PRIMA1, PRR16, PTPRC, PYHIN1, RAB30, RAB9B, RALGAPA2, RAP1GAP, SERPINA3, SERPINB11, SERPINB5, SH2D1A, SKAP1, SLAMF6, SLC2A5, SLC35F1, SLC7A8, ST3GAL5, SYNGR1, SYNM, TDRD1, TMEM178A, TMEM200A, TNFSF13B, TOP2A, TOX3, TRIM29, TRIP6, TTYH3, UBD, UGDH, VSIG2, VSNL1, YBX2, ZNF154

Column: 41598_2020_69290_MOESM4_ESM.xlsx-EO-PCa-Unnamed_57
Caption: Supplementary information 4
Genes (5): ANXA8L1, ATP6V0A4, CYP2W1, CYP3A7, CYTH1

Column: 41598_2020_69290_MOESM4_ESM.xlsx-LO-PCa-Unnamed_3
Caption: Supplementary information 4
Genes (20): COL9A1, FADS2, GJB1, GRIK2, ID1, ITGB4, MPZL2, MYOF, NHS, ODAM, PARP3, PLCB4, ROBO1, RUNX2, SLC25A42, SLFN13, SNAP25, TEAD3, TMED3, UPK1A

Column: 41598_2020_69290_MOESM4_ESM.xlsx-LO-PCa-Unnamed_9
Caption: Supplementary information 4
Genes (30): ASB3, BCL11A, CBX8, CD177, CIB2, CPA6, CPXM1, CYP3A5, DMKN, DSC3, DUOX1, DUOXA1, F2RL1, FBXO17, FLRT3, HPN, LAMB3, MPZL2, NAV2, NTF4, NTN4, PARP3, PRDM8, RAB17, RND2, STOX2, TP63, TRIM29, UAP1, VSNL1
